Paper: PMC8257767
Gene lists read by software from the paper's tables and supplementary files (Rummagene). Names were converted to human gene symbols, whatever the organism studied; row order is not kept.

Column: 41467_2021_24347_MOESM5_ESM.xlsx-Figure_4-Panel_k
Genes (8): CXCR5 SELL LAG3 CD44 KLRG1 IL7R HAVCR2 CD69
